Paper: PMC6042708 (part 2 of 2)
Gene lists read by software from the paper's tables and supplementary files (Rummagene). Names were converted to human gene symbols, whatever the organism studied; row order is not kept.

Column: pone.0199349.s004.xlsx-iGPS-Kinase
Genes (282): ABL1 ACTR2 ACVR1 ACVR1B ACVR1C AKT1 AKT2 AKT3 ALK AMHR2 ARAF ATM ATR AURKB AURKC AXL BCKDK BLK BMPR1A BMPR1B BMPR2 BMX BRAF BRSK1 BRSK2 BTK CAMKV CASK CDC42BPG CDK10 CDK11A CDK12 CDK14 CDK15 CDK16 CDK17 CDK18 CDK2 CDK20 CDK3 CDK4 CDK5 CDK6 CDK7 CDK8 CDK9 CDKL1 CDKL2 CDKL3 CDKL4 CDKL5 CHEK1 CHEK2 CILK1 CLK1 CLK2 CLK3 CLK4 CSF1R CSK CSNK1A1 CSNK1G2 DAPK1 DAPK2 DAPK3 DCLK1 DCLK2 DCLK3 DYRK1A DYRK1B DYRK2 DYRK3 DYRK4 EGFR EIF2AK1 EIF2AK2 EIF2AK3 EIF2AK4 FER FES FGFR1 FGFR2 FGFR4 FGR FLT1 FLT3 FLT4 FRK FYN GCK GRK1 GRK2 GRK3 GRK5 GSK3A GSK3B HCK HIPK1 HIPK2 HIPK3 HIPK4 HUNK ILK IRAK1 IRAK2 IRAK3 IRAK4 ITK KDR KIT KSR1 KSR2 LATS1 LATS2 LCK LTK LYN MAK MAP2K1 MAP2K2 MAP2K3 MAP2K4 MAP2K5 MAP2K6 MAP2K7 MAP3K1 MAP3K10 MAP3K11 MAP3K13 MAP3K2 MAP3K20 MAP3K21 MAP3K3 MAP3K4 MAP3K5 MAP3K6 MAP3K7 MAP3K8 MAP3K9 MAP4K1 MAP4K4 MAP4K5 MAPK10 MAPK8 MAPK9 MAPKAPK2 MAPKAPK3 MAPKAPK5 MARK1 MARK2 MARK3 MARK4 MAST1 MAST2 MAST3 MASTL MELK MET MINK1 MKNK1 MKNK2 MOK MST1 MST1R MTOR MYLK MYLK2 MYLK3 MYO3A MYO3B NEK1 NEK10 NEK11 NEK2 NEK3 NEK4 NEK6 NEK7 NEK8 NEK9 NIM1K NLK NRK NTRK1 NTRK2 NTRK3 OSR1 PAK1 PAK2 PAK3 PAK4 PAK5 PAK6 PASK PDK1 PDK2 PIM1 PIM2 PIM3 PKD1 PKD2 PKN1 PKN2 PKN3 PLK1 PLK2 PLK3 PLK4 PNCK PRKAA1 PRKAA2 PRKACG PRKDC PRKG1 PRKG2 PRKX PSKH1 PSKH2 PTK2 PTK2B PTK6 RAF1 ROCK1 ROCK2 RPS6KA1 RPS6KA2 RPS6KA3 RPS6KA4 RPS6KA5 RPS6KA6 RPS6KB2 RPS6KC1 RPS6KL1 SGK1 SGK2 SGK3 SIK2 SIK3 SLK SMG1 SNRK SPEG SRC SRM SRPK1 SRPK2 SRPK3 STK10 STK11 STK17A STK17B STK24 STK25 STK26 STK3 STK32A STK32B STK32C STK33 STK38L STK40 SYK TBK1 TEC TEK TIE1 TNIK TRRAP TSSK1B TSSK2 TSSK3 TSSK4 TSSK6 TTBK1 TTBK2 TTN TXK TYRO3 VRK1 VRK2 VRK3 ZAP70

Column: pone.0199349.s004.xlsx-Networkin_3-Gene_name
Genes (586): ABI2 ABL2 ABRAXAS1 ACACA ACIN1 ACLY ACTG1 ADD1 ADD3 AFDN AGAP2 AHCTF1 AIFM1 AJUBA AKAP11 AKAP5 AKT1S1 AKT2 ALMS1 AMFR ANAPC1 ANAPC5 APC ARHGAP19 ARHGAP29 ARHGEF11 ARHGEF2 ARHGEF6 ARHGEF7 ARID4B ATF2 ATF7 ATM ATRIP ATRX AURKB BABAM2 BAD BAIAP2 BARD1 BAZ1B BCKDHA BCKDK BCL9 BCLAF1 BICD1 BID BIN2 BNIP3L BPTF BRAF BRCA1 BRD4 BUB1 BUB1B CABIN1 CAD CAMKK1 CAMKK2 CANX CARD11 CARHSP1 CBLB CBX5 CCDC6 CCDC88A CCM2 CCNE2 CCNK CCNL1 CCNT2 CCP110 CCT3 CCT5 CD2BP2 CD44 CD5 CDC20 CDC23 CDC25B CDC25C CDC42BPA CDC6 CDCA2 CDCA3 CDCA5 CDCA8 CDK1 CDK11B CDK13 CDK2 CDK5 CDK5RAP2 CDK6 CDK7 CDKN1B CENPA CENPC CENPF CEP135 CEP152 CEP250 CEP43 CERT1 CETN2 CGN CHAF1A CHAF1B CHAMP1 CHD3 CHD4 CHD8 CHEK1 CHEK2 CIRSR CIZ1 CLASP1 CLASP2 CLASRP CLIP1 CLK2 CLK3 CLSPN CLTA CLTC COIL CPAP CREB1 CROCC CRTC2 CSNK1D CSNK1E CSNK2A2 CTR9 CUL4B CUX1 DBNL DCAF10 DCK DDHD1 DDX5 DDX52 DIDO1 DLG1 DLGAP5 DNAJB6 DNAJC21 DNM1L DNMT1 DOCK2 DOCK7 DOT1L DPYSL2 DSN1 DTL DUSP9 DYNC1H1 DYNC1LI1 E2F2 E2F3 E2F4 E2F8 ECT2 EED EEF1D EEF2 EIF2S1 EIF2S2 EIF3C EIF3J EIF4A3 EIF4B EIF4EBP1 EIF4G1 EIF4G2 EIF5 ELK1 ELOA EMSY EPB41 EPB41L2 EPN1 ERCC5 ERCC6 ERCC6L ERF ERP29 ESYT1 ETV6 EXO1 EZH2 FANCB FANCD2 FANCI FBXO5 FLNA FNIP1 FOXO3 FYN GAB2 GAPDH GATAD2A GBF1 GNG2 GOT2 GRAP2 GRB10 GRIP1 GRK2 GTF2E2 GTF2I GTSE1 GYS1 H1-3 H1-5 H3-4 HDAC1 HDAC4 HDAC7 HERC1 HIPK1 HIRA HJURP HMGCR HMGN1 HNRNPA2B1 HNRNPA3 HNRNPD HNRNPK HNRNPU HSF1 HSP90AA1 HSPA4 IFNAR1 IKBKB ILF3 INCENP IQGAP1 IQGAP2 IRS1 ITPR1 ITPR3 IWS1 JUN KAT6A KAT7 KHSRP KIF11 KIF2C KIF4A KLC1 KMT2D KPNA2 KRR1 KSR1 LAMTOR1 LARP1 LAT LATS1 LCK LCP1 LCP2 LIG1 LIG3 LIPE LMNB1 LMTK2 LRBA LSM11 MAD2L1 MAFG MAP1A MAP2K2 MAP2K6 MAP3K1 MAP3K2 MAP3K20 MAP3K3 MAP3K7 MAP4 MAP4K1 MAP4K4 MAPK14 MAPKBP1 MAPT MARCKS MARCKSL1 MARK2 MATR3 MAVS MBNL1 MCM10 MCM2 MCM4 MCPH1 MCRS1 MDH1 MDM2 MDM4 MECP2 MEF2A MEF2D MELK METTL1 MFAP1 MKI67 MKNK1 MPRIP MRE11 MSN MTA1 MTOR MYB MYBBP1A MYBL2 MYC MYO18A NAP1L4 NBN NCAPH NCK1 NCKIPSD NCOA3 NCOR1 NCOR2 NDE1 NDRG1 NDRG2 NEDD1 NEDD4L NEK1 NEK4 NF2 NFATC1 NFATC2 NFYA NIN NKD2 NME1 NOLC1 NPAT NPM1 NSFL1C NUCKS1 NUCLEOLIN NUMA1 NUP133 NUP210 OFD1 OIP5 ORC1 ORC2 ORC6 PA2G4 PAK1 PAK2 PAK4 PARD3 PARD6B PARN PBRM1 PCM1 PCNT PCYT1A PDCD4 PDE3B PDE7A PDHA1 PEA15 PEBP1 PER1 PER2 PFKFB2 PI4KA PI4KB PIAS1 PIKFYVE PKMYT1 PKN1 PKN2 PLCB2 PLCG1 PLEKHO1 PML PNISR PNN POLA1 POLA2 POLD3 POLDIP3 POLR2A POU2F1 PPFIA1 PPIG PPP1R12A PPP2R5D PPP2R5E PPP3CB PRC1 PRDM2 PRKAR1A PRKCA PRKCB PRKCD PRKCQ PRKD2 PRKD3 PRR5 PSMA5 PSMA6 PSMD2 PTPN1 PTPN13 PTPN2 PTPN22 PTTG1 RAB8B RACK1 RAD17 RAD18 RAD51AP1 RAF1 RANBP2 RAP1GAP RAPGEF1 RASAL3 RB1 RBBP6 RBBP7 RBBP8 RBL1 RBL2 RBM14 RBM39 RBX1 RCC1 RCSD1 RFC1 RFX5 RICTOR RNF31 RPA1 RPA2 RPS6 RPS6KA3 RPS6KA4 RPS6KB1 RPTOR RRP15 RSBN1 RSF1 RSRC2 RUNX1 SAFB SART3 SCRIB SEMA4D SENP2 SENP3 SEPTIN7 SEPTIN9 SETD2 SETDB1 SGO1 SH3GL1 SH3PXD2A SIN3A SIRT1 SKA3 SKP1 SKP2 SLK SLMAP SMAD2 SMARCA2 SMARCA4 SMARCC1 SMARCC2 SMC1A SMC4 SMG7 SMG9 SNAP23 SNAPIN SNRNP70 SNW1 SON SORBS3 SOS1 SP1 SP100 SPAG9 SPICE1 SPTBN1 SQSTM1 SRF SRFBP1 SRGAP3 SRI SRPK2 SRRM1 SRSF1 SRSF11 SRSF2 SRSF4 SRSF6 SSH1 STK11 STK39 STK4 STMN1 STRN SUB1 SUGT1 SUMO1 SUZ12 TACC3 TAF7 TAF9 TALDO1 TANC1 TANK TAOK1 TAOK3 TATDN2 TBC1D1 TBC1D4 TCF3 TERF1 TERF2IP TFDP1 TIAM1 TICRR TIMELESS TK1 TLE4 TLK2 TLN2 TMPO TNFAIP3 TNIK TNK2 TOM1 TOP1 TOP2A TOP2B TOPBP1 TOPORS TP53 TP53BP1 TPM3 TPR TPX2 TRA2B TRAF3IP3 TRIM28 TRIP10 TSC1 TSC2 TUBGCP3 UBE2C UBTF UFD1 UIMC1 USP1 USP10 USP19 USP39 USP49 USP6NL VIM WAS WDR62 WEE1 WRN XIAP XRCC1 XRCC6 YBX1 YEATS2 YY1 ZAP70 ZC3H14 ZCCHC8 ZMYND8 ZNF428

Column: pone.0199349.s004.xlsx-Networkin_3-Kinase_gene_name
Genes (147): ABL1 ACVR2A ACVR2B AKT1 AKT2 AKT3 ATM ATR AURKA BARD1 BCKDK BRCA1 BTK CAMK2A CAMK2B CAMK2D CAMK2G CAMK4 CDC42BPA CDK1 CDK2 CDK3 CDK4 CDK5 CDK6 CDK7 CHUK CILK1 CLK1 CLK2 CLK3 CLK4 CSNK1A1 CSNK1D CSNK1E CSNK1G1 CSNK1G2 CSNK2A1 CSNK2A2 DAPK1 DMPK EGFR EIF2AK2 EPHA3 EPHA4 FYN GRB2 GRK1 GRK2 GRK3 GRK4 GSK3A GSK3B HIPK1 HIPK2 IKBKB ITK LCK LCP2 LYN MAK MAP2K1 MAP2K2 MAP2K3 MAP2K4 MAP2K5 MAP2K6 MAP2K7 MAP4K4 MAPK1 MAPK10 MAPK11 MAPK12 MAPK13 MAPK14 MAPK3 MAPK7 MAPK8 MAPK9 MCPH1 NEK1 NEK2 NEK3 NEK4 NLK PAK1 PAK2 PAK3 PAK4 PAK5 PAK6 PDGFRB PDK1 PDK2 PDK3 PDK4 PIM1 PIM2 PIM3 PRKAA1 PRKAA2 PRKACA PRKACB PRKACG PRKCA PRKCD PRKCE PRKCG PRKCH PRKCI PRKCQ PRKCZ PRKD1 PRKD2 PRKD3 PRKDC PRKG1 PRKG2 PTPN12 PTPN3 PTPRA PTPRE ROCK1 ROCK2 RPS6KA1 RPS6KA3 RPS6KB1 RPS6KB2 SGK1 SLK SRC STK24 STK3 STK4 TGFBR2 TLK2 TNIK TTK TYK2 VAV1 YES1 YWHAB YWHAE YWHAG YWHAH YWHAQ YWHAZ

Column: pone.0199349.s005.xlsx-ATM_ATR_DNA-PK-Gene_name
Caption: in S2 Table; an overview of all sites assigned to PIKKs is given in **S3 Table**  Overview of phosphorylations sites assigned to selected kinases or kinase groups.(XLSX)  Click here for additional data file
Genes (32): ABRAXAS1 ACIN1 ATM BID BRCA1 BTF3 CHD4 CHEK1 DOT1L FANCD2 GPS1 HSP90AA1 IKZF1 KAT6A LIG1 MAPK14 MRE11 NBN NUP98 RAD18 SETX SMC1A SRRM1 TAOK3 TLK2 TOP1 TOPBP1 TP53BP1 UBE2C UIMC1 USP1 VIM

Column: pone.0199349.s005.xlsx-CDK1-Gene_name
Genes (216): ADAR ADD1 AHCTF1 AJUBA ALMS1 ANAPC5 APC ARHGEF2 AURKB BAD BARD1 BCLAF1 BRD4 BRIP1 BUB1 BUB1B CANX CASP2 CBFA2T2 CCNE2 CCNL1 CCP110 CD2AP CDC20 CDC23 CDC6 CDCA2 CDCA3 CDCA5 CDCA8 CDK5RAP2 CDK7 CDKN1B CENPA CENPF CEP135 CEP152 CEP250 CETN2 CHAF1B CHAMP1 CLASP1 CLASP2 CLSPN CNTLN COIL CPAP CSNK1E CUX1 DENR DFFA DLGAP5 DNM1L DOT1L DSN1 DTL E2F2 E2F3 E2F4 E2F7 E2F8 ECT2 EEF1D EEF2 EIF4G1 EIF4G2 EPB41 EPN1 ERCC6 ERCC6L EXO1 EZH2 FANCI FBXO5 FLNA GBF1 GTF2I GTSE1 H1-4 HDAC4 HERC1 HJURP HMGA1 HTATSF1 INCENP JUN KAT7 KIF11 KIF22 KPNA2 LATS1 LIG1 LIG3 LIN9 LMNB1 LMNB2 MAP2K6 MAP4 MAPT MBNL1 MCM10 MCM2 MCPH1 MDC1 MELK MKI67 MYBL2 NAGK NBN NCAPH NCOR1 NDE1 NEDD1 NFATC2 NFYA NHERF1 NME1 NME2 NOLC1 NSFL1C NUCKS1 NUCLEOLIN NUF2 NUMA1 NUP133 NUP153 NUP210 OFD1 OIP5 ORC1 ORC2 ORC6 PAICS PARN PCM1 PCNT PDCD4 PDS5B PER2 PHF8 PKMYT1 PKN1 PML POLA1 POLA2 POLDIP3 POLR1G POLR2A PPP3CB PRC1 PSMA5 PSMD2 PTPN1 PTPN2 PTTG1 PYCR2 RAD51AP1 RALBP1 RANBP2 RAP1GAP RB1 RBL1 RBL2 RBMX2 RCC1 RFC1 RIC8A RPS3 RUNX1 SCML2 SEPTIN7 SIRT1 SKA3 SKP1 SLBP SMAD2 SMC4 SQSTM1 SRRM2 STIM1 STMN1 STUB1 SUPT5H SYMPK TACC3 TAF9 TCOF1 TERF1 TFDP1 TK1 TMPO TOP1 TOP2A TOPBP1 TP53BP1 TP53BP2 TPX2 TRIM28 TSC1 TSC2 TUBB4B U2AF2 UBE2C UBTF UHRF1 UIMC1 USF2 USP1 USP10 USP19 VCPIP1 WEE1 WRN ZC3H11A ZC3HC1 ZMYM3

Column: pone.0199349.s005.xlsx-CDK2-Gene_name
Genes (289): ABRAXAS1 ACIN1 ADAR AJUBA ALMS1 ANAPC5 ANKRD17 ARHGEF2 ARID4A ATRIP AURKB BABAM2 BACC1 BAD BARD1 BAZ1B BCLAF1 BRAP BRD4 BRIP1 BUB1 BUB1B C9orf40 CASP2 CASP8AP2 CBFA2T2 CCDC6 CCNE2 CCNK CCNL1 CCNT2 CCP110 CD2AP CDC20 CDC23 CDC6 CDCA3 CDCA8 CDK7 CDKN1B CENPF CEP135 CEP152 CEP250 CETN2 CHAF1A CHAF1B CIAPIN1 CIC CIZ1 CLASP1 CLSPN CLTC CNTLN COIL CPAP CSNK1E CUL4B CUX1 DBNL DDB2 DENR DFFA DLGAP5 DMAP1 DNM1L DOT1L DTL E2F2 E2F3 E2F4 E2F7 E2F8 ECT2 EEF1D EEF2 EI24 EIF4EBP1 EIF4G2 ELF4 EML3 EPB41 EPN1 ERCC6 ERCC6L ESCO2 EVL EZH2 FANCD2 FLI1 GGA3 GRB10 GRK2 GTF2I GYS1 H1-2 H1-4 H1-5 HCFC1 HDAC4 HDGF HERC1 HIRA HMG20A HMGA1 HNRNPD HNRNPH1 HNRNPU HTATSF1 HTT ILF3 ILRUN INCENP IQGAP1 JUN KAT7 KDM2A KIF11 KIF22 KPNA2 LARP1 LATS1 LIG1 LIG3 LIN9 LMNB1 LMNB2 LRCH3 LRWD1 LSM11 MACROH2A1 MAP4 MATR3 MBD4 MBNL1 MCM10 MCM2 MCPH1 MDC1 MECP2 MED1 MED15 MKI67 MSH6 MTA1 MYB MYBL2 NBN NCOA1 NCOA2 NCOR2 NDE1 NEDD1 NEURL4 NFATC2 NFIL3 NFYA NPAT NSFL1C NUCKS1 NUCLEOLIN NUF2 NUFIP2 NUMA1 NUP107 NUP133 NUP153 NUP210 NUP98 OFD1 OGFR ORC1 ORC2 ORC6 PABIR1 PAICS PARN PCM1 PCNT PDCD4 PDLIM5 PDS5B PER2 PIKFYVE PKMYT1 PKN1 PML POLA1 POLA2 POLDIP3 POLR2A POLR2B POLR2C POU3F2 PPP1R35 PPP3CB PRC1 PRKAR1A PRKCA PRRC2C PSMA5 PSMD2 PTPN2 PTTG1 PYCR2 RAD18 RALBP1 RALY RANBP2 RAP1GAP RB1 RBBP8 RBL1 RBL2 RBM4B RBM5 RBMX2 RBX1 RCC1 RFC1 RIC8A RPL12 RPS3 RPS6KA3 RUNX1 SCML2 SEPTIN7 SETDB1 SF3B1 SIRT1 SKP1 SLAIN2 SLBP SLC20A1 SLTM SMAD2 SMARCA2 SMARCA5 SMG1 SNAPIN SNRNP70 SNW1 SRFBP1 SRRM2 SRSF11 SRSF9 STMN1 STUB1 SUDS3 SUPT5H SUPT6H SUV39H1 SYMPK TACC3 TAF9 TBC1D4 TCF3 TERF1 TERF2IP TFDP1 THRAP3 TICRR TK1 TOP1 TOP2A TOPBP1 TOR1AIP1 TP53BP1 TP53BP2 TSC2 TSLIG2 TUBB4B UBE2C UBE2O UBTF UFD1 UHRF1 UIMC1 USF2 USP19 USP49 WEE1 WRN XRCC6 ZC3H11A ZC3HC1 ZMYM3 ZNF2 ZNF428

Column: pone.0199349.s005.xlsx-Aurora_kinases-Gene_name
Genes (72): AHCTF1 AJUBA ANAPC1 ANAPC5 ARHGEF7 ATM AURKB BRCA1 BUB1 BUB1B CBX5 CDC20 CDC23 CDC25B CDCA5 CDCA8 CDK1 CENPA CENPF CENPU CLASP1 DDA1 DDX3X DDX52 DLGAP5 DTL FKBP5 GRK2 H1-2 H1-3 H1-4 H1-5 HP1BP3 HSP90AB1 INCENP KIF11 KIF2C KIF4A KNL1 MAD2L1 MBD3 MDM2 MKI67 MYBL2 NAGK NCOR1 NF2 NIN NME1 NPM1 NUCLEOLIN NUMA1 PAK1 PPP2R5D PRC1 PSMA5 PSMA6 PSMD2 PTTG1 RAF1 RANBP2 SETD2 SGPP1 SKA3 STMN1 TACC3 TAOK1 TOP2A TP53 TPX2 TRIM24 UBE2C

Column: pone.0199349.s005.xlsx-NEK_kinases-Gene_name
Genes (39): ANLN BUB1 BUB1B CCP110 CDC20 CDK1 CENPC CENPF CEP250 CLASP1 CLASP2 CROCC CSNK1D DHX38 DOCK7 DYNC1H1 FANCB HDAC7 HERC1 IKBKB KIF2C MAD2L1 MARK3 MKI67 NEDD1 NEK1 NEK4 OFD1 PAK1 PCNT PRKCA PRKCB SGO1 SMC1A SUGT1 TP53BP1 TPX2 TUBGCP3 UBE2C

Column: pone.0199349.s005.xlsx-NEK_kinases-Kinase_gene_name
Genes (10): NEK1 NEK10 NEK11 NEK2 NEK3 NEK4 NEK6 NEK7 NEK8 NEK9

Column: pone.0199349.s005.xlsx-PLK_kinases-Gene_name
Genes (90): AAK1 ABCC1 ACLY ADAR AHCTF1 AJUBA ANAPC5 ATF2 BICD1 BRCA1 BRD2 BRD4 BUB1 CBX5 CCP110 CDC20 CDC23 CDCA8 CDK13 CDKN1B CENPC CENPF CENPT CENPU CEP170 CEP250 CEP43 CETN2 CLASP1 CNTLN CPAP DDX41 DOCK7 DSN1 E2F3 E2F4 EPB41 ERCC6 FANCD2 GTF3C3 H1-4 HDGF HSF1 HSP90AA1 INCENP INPP5D JUN KIF2C KIFC1 KIZ KNL1 KPNA2 MAP4K1 MCM2 MKI67 MRE11 NCK2 NEDD1 NUDC NUP107 NUP98 OFD1 PBRM1 PCM1 PKMYT1 PKN1 PSMA5 PTPN2 RANBP2 RBL1 RBL2 RBM15 RECQL5 SGO2 SLX4 SMAD2 STK10 STUB1 SUMO1 SUZ12 TACC3 TOPBP1 TP53 TP53BP1 TSC2 UBE2C UHRF1 USP20 WRNIP1 ZMYM2

Column: pone.0199349.s005.xlsx-mTOR-Gene_name
Genes (10): DNMT1 EIF4EBP1 ISCU LARP1 MAF1 PATL1 RPTOR SRRM1 SRRM2 WNK1

Column: pone.0199349.s005.xlsx-p70s6K_RPS6KB1-Gene_name
Genes (49): AIFM1 ARAF ARHGEF7 ATM ATXN2 BAD CAD CAMKK2 CARHSP1 CCDC88A CDK17 CUL4A DKC1 EIF3A EIF3B EIF4B EIF4G2 FLCN FOXO3 IRS1 ITPR1 KHDRBS1 MAPK14 MYCBP2 NCK1 NCOR2 NDRG2 NF1 PAK2 PAK4 PDCD4 PDE3B PEA15 PIKFYVE PPP2R5D PTPN1 RABEP1 RAF1 RBM23 RICTOR RPS6 SETD2 SLC38A1 SUFU TBC1D1 TBC1D4 TSC2 UBR5 ZNF395

Column: pone.0199349.s005.xlsx-p38_kinases-Gene_name
Genes (245): ADA ADAR ADD1 AGAP2 AHDC1 AJUBA AKAP11 AKTIP ALAD ANKLE2 APPL1 ARHGAP1 ARHGEF2 ARID1B ATF2 ATF7 ATP2A3 BAD BARD1 BICRA BRAF BUB1 BUB1B CANX CARD11 CASP2 CCNE2 CD2BP2 CDC20 CDKN1B CENPC CIC CIT CNTLN COPA CRAMP1 CSNK1E CUX1 DDHD1 DEF6 DFFA DIDO1 DMAP1 DNM1L DNMT1 DPYSL2 DUS2 DUSP28 DUSP9 E2F2 E2F3 EGLN1 EIF4EBP1 EIF4G2 ELK1 ELK3 EP400 EPB41 EPN1 EPS15 ERCC5 ERCC6 ERF ETV3 ETV6 FASN FHOD1 FIP1L1 FLI1 FLNA FUBP3 FYB1 GBF1 GRB10 GRK2 GTF2I GYS1 H3-4 HDAC4 HDGF HMGXB4 HNRNPD HNRNPK HNRNPU HSF1 HTT IKBKB INCENP INPP5D IQGAP1 IRS1 ITPKB JUN KAT6A KHSRP KIFC1 KLF10 KLF13 KMT2A KRR1 LCK LCP2 LMNB1 LMNB2 LSP1 MADD MAP2K2 MAP2K6 MAP3K1 MAP3K20 MAP4K1 MAPT MARK2 MAVS MCRS1 MEF2A MEF2D MKNK1 MSH6 MTA2 MVD MYB NAB2 NCKIPSD NCOA1 NCOA2 NCOA3 NCOR2 NDC1 NDE1 NEURL4 NF1 NFATC1 NFATC2 NFYA NHERF1 NOLC1 NPAT NPM1 NSD2 NUMA1 NUP107 NUP133 NUP153 NUP155 NUP188 NUP210 NUP214 NUP88 NUP98 PAK1 PARD3 PARN PBRM1 PDLIM5 PEPD PIAS1 PIKFYVE PKM PKN1 PML POLA2 POLDIP3 POLR2A POLR2B POU2F1 POU3F2 PPP2R5E PPP3CB PRKAA2 PRKAR1A PRKCA PRKCB PSIP1 PSMA5 PSTPIP1 PTBP1 PTPN2 PTTG1 PUM2 RAP1GAP RAPGEF1 RB1 RBL1 RBL2 RBM15 RCSD1 RFC1 RFX5 RPS6KA3 RPS6KA4 RPTOR RRAS2 RRBP1 RTEL1 RUNX1 SAFB SCAF1 SETD2 SH2D3C SH3KBP1 SIRT1 SIRT6 SLA SLC20A1 SMAD2 SMG1 SNAPIN SOX5 SQSTM1 SRF SRFBP1 SRRM1 SRSF2 STK39 STMN1 TACC3 TAF12 TAF9 TBC1D4 TCF3 TCOF1 TJP2 TK1 TLE4 TLN2 TNFAIP3 TNIP1 TOPORS TP53 TP53BP1 TPR TPX2 TRIP11 TSC2 UBTF USF2 USP6NL VRK3 WDR62 WEE1 WIPF1 WRN ZAP70 ZNF395
